Paper: PMC9745493
Gene lists read by software from the paper's tables and supplementary files (Rummagene). Names were converted to human gene symbols, whatever the organism studied; row order is not kept.

Column: JCSM-13-2843-s001.docx-3-Genes_in_panel
Caption: use of alpha‐adrenergic blockade between the included patients and excluded patients (Supporting Information, Table **S1**)  Table S1 Comparison of clinical information between the patients included and the patients excluded in the study Table S2 Comparison of clinical information between patients with and without sarcopenia Table S3 Associations among gene mutations, urine VMA, tumor size and body composition in patients with pheochromocytoma and paraganglioma Table S4 Genes include in panel Figure S1 Receiver operating characteristic curve analysis to determine the cut‐off values for urine vanillylmandelic acid (VMA) and tumor size Figure S2 Correlation analysis of body composition and intraoperative hemodynamicsA‐C: Relationship between SMI and (A) maximum SBP, (B) ΔSBP, or (C) MAP. D‐F: Relationship between VFI and (D) maximum SBP, (E) ΔSBP, or (F) MAP. Abbreviations: MAP, mean arterial pressure; SBP, systolic blood pressure; ΔSBP, maximum SBP‐minimum SBP; SMI, skeletal muscle index; VFI, visceral fat index  Click here for additional data file
Genes (9): BRCA1 EGLN1 GDNF KIF1B MEN1 NR3C1 SDHAF2 TMEM127 YES1

Column: JCSM-13-2843-s001.docx-3-Susceptibility_genes_of_PPGL_Yes_No
Genes (9): BRAF CIPC CPE CSDE1 FH MDH2 SDHA SETD2 YES1

Column: JCSM-13-2843-s001.docx-3-Genotype
Genes (9): BAP1 CERS2 FGFR1 IDH1 MAX POMC RET SDHD YES1

Column: JCSM-13-2843-s001.docx-3-Genotype_1
Genes (10): ATRX CDHR1 CDKN2A EPAS1 HRAS KRAS NGFR SDHC VHL YES1

Column: JCSM-13-2843-s001.docx-3-ARNT
Genes (9): BRCA2 EGLN2 FOS GNAS KMT2D NF1 SDHB TP53 YES1
